Source: Rummagene, which extracts columns of genes from supplementary tables. Genes are given as human symbols even where the study used another organism, and not in the table's order.

Genes (46): USF3, EEIG1, DDX50, DHDDS, DPP7, GAS2, ANKRD12, GABRB1, DNAH7, DNM1, CRTAC1, KCNB1, DENND6B, KCNQ3, CSMD2, CHD4, GNAO1, HROB, BEST2, GRIN2B, ADGRG7, MEOX2, GLB1L3, ARK2N, DHTKD1, GRIN1, KMT2A, RIGI, FLNA, FASN, DIAPH3, ALMS1, ATP2B4, ITGB4, C1QTNF6, ANK3, ASXL1, HIPK3, CACNA1A, CUX2, CR2, FAM50A, CNTN5, MSANTD1, ELAPOR2, CSNK1E
Column: pone.0102079.s006.docx-0-AKR1C4
Caption: with variants likely to result in a functional effect (i.e., missense, nonsense, splice-site) (see **Table S2**)  List of 182 candidate Epileptic Encephalopathy genes for prioritization.(DOCX)  Click here for additional data file

Genes (45): RTKN2, PACS2, PRAG1, ABCB9, PNMA8A, TRIO, WDR19, PIK3AP1, NR1H2, TIFA, TRIM29, NLGN2, SPG7, SDCBP2, SLC1A2, RRP1B, ZSCAN2, TRRAP, NSD3, PRDM12, TSNAXIP1, RXFP1, PLA1A, THOC2, RFX3, SLC16A3, RARS1, SMG9, MYO3A, PCDHB13, OR10S1, NEDD4L, RIOK3, SMURF1, SLAMF1, NFASC, PDIK1L, PTPRR, NLRP5, YWHAG, NCOR2, NLRP8, PALLD, NOTUM, MYH6
Column: pone.0102079.s006.docx-0-MTOR

Genes (46): FLNC, CEP55, HRG, NFE2L1, AHCY, GCM2, LDLRAD1, FRAT2, GPR108, CDS2, PRR19, MAST1, RTP1, GRAMD2A, AKAP6, IQSEC1, ADGRV1, CHIA, DAO, HSF2, RUVBL2, PRKX, HCK, MKLN1, PLXNA1, EXOSC2, AGPAT3, PWWP2A, COQ3, HBS1L, DIP2C, MAPK8IP1, RALGPS1, CELA3B, PTEN, KRTAP1-3, KLHL11, MTRF1, RANGAP1, CYP2U1, FCGR2B, OSBPL5, H2BC5, DTYMK, MYO7B, KRT34
Column: pone.0102079.s006.docx-0-ACOT4

Genes (36): ZNF839, ALS2CL, TTN, RALGAPB, SKA3, SCAF4, MMP27, C3orf22, RGS14, STK36, COL7A1, ZFHX3, SNX30, VPS37A, DCX, CCDC125, MYO5A, IFT172, COL4A4, MINDY2, RYR2, VPS35L, NBEA, IQSEC2, CAMK4, LCE1A, ARPIN-AP3S2, CELSR1, CDC25B, XPO1, TPTE2, THAP4, RAB5C, STPG2, SLC35A2, UNC5CL
Column: pone.0102079.s006.docx-0-SAFB2

Genes (29): KCNQ2, SPTAN1, FOXG1, STXBP1, SLC25A22, GRIN2A, CDKL5, GABRG2, MECP2, SCN1A, ARHGEF9, CHD2, HNRNPU, PNKP, MBD5, ARX, PCDH19, KCNT1, SCN2A, SYNGAP1, PLCB1, MEF2C, PNPO, ALG13, UBE3A, SCN8A, GABRB3, GABRA1, SLC2A1
Column: pone.0102079.s005.docx-0-Gene_Name
Caption: PLCB1, PNKP, PNPO, SCN1A, SCN2A, SCN8A, SLC2A1, SLC25A22, SPTAN1, STXBP1, SYNGAP1 and UBE3A (see **Table S1**)  List of known Epileptic Encephalopathy genes chosen from the literature with relevant reference details.(DOCX)  Click here for additional data file

Paper: PMC4090166
